Source: Rummagene, which extracts columns of genes from supplementary tables. Genes are given as human symbols even where the study used another organism, and not in the table's order.

Genes (7): ACAT1, CPT2, PDHA1, CRAT, SLC22A5, CPT1B, CPT1A
Column: Table1.docx-0-Gene

Paper: PMC11634583
